Source: Rummagene, which extracts columns of genes from supplementary tables. Genes are given as human symbols even where the study used another organism, and not in the table's order.

Genes (5): DAZL, GAPDH, NANOG, STRA8, SYCP3
Column: pone.0196459.s001.docx-0-Gene
Caption: (Tiangen). Target cDNA was amplified by quantitative PCR (qRT-PCR) using the primers specified in **S1 Table**  Primers used for qRT-PCR analysis.(DOCX)  Click here for additional data file

Paper: PMC5927411
